Paper: PMC7934623
Source: Rummagene, which extracts columns of genes from supplementary tables. Genes are given as human symbols even where the study used another organism, and not in the table's order.

Column: Table_2.DOCX-0-Item
Caption: values, composite reliability coefficients, and average variance extracted for the scale are shown in **Supplementary Table 2**  Click here for additional data file
Genes (9): SP1, SP2, SP3, SP4, SP5, SP6, SP7, SP8, SP9

Column: Table_2.DOCX-3-Item
Caption: values, composite reliability coefficients, and average variance extracted for the scale are shown in **Supplementary Table 2**  Click here for additional data file
Genes (8): SP1, SP2, SP3, SP4, SP5, SP6, SP7, SP9
